Source: Rummagene, which extracts columns of genes from supplementary tables. Genes are given as human symbols even where the study used another organism, and not in the table's order.

Genes (16): NRXN3 ENG GCH1 AMOTL2 AQP6 MEIS1 CHRNB2 FLT1 NTRK3 SLC25A37 BASP1 AVPR1A GJA1 EGFR ADRA1D SYNGR1
Column: v1.xml-Table_5-Gene_symbol

Genes (19): NPDC1 PDGFRB CASK THRA BASP1 MYH11 APLN NCDN AGRN CHRM4 TACR1 STX3 ACE ANGPT4 TSHR MTPN HAND2 BMP1 SOX11
Column: v1.xml-Table_6-Gene_symbol

Paper: PMC3773178
